Paper: PMC9707047
Gene lists read by software from the paper's tables and supplementary files (Rummagene). Names were converted to human gene symbols, whatever the organism studied; row order is not kept.

Column: mmc3.xlsx-Sheet1-gene
Caption: VAF of respectively 0.0522 (0.0240–0.1356 IQR) and 0.0295 (0.0201–0.0809 IQR) (Figures S1B and S1C, **Table S2**)  Table S2. An overview of the mutations identified in this study, related to Figure 1
Genes (13): MT-ND2 MT-CYB MT-ND5 MT-ND1 MT-ND6 MT-ATP8 MT-CO3 MT-ND3 MT-ND4L MT-CO1 MT-ATP6 MT-ND4 MT-CO2
